Paper: PMC9846036
Gene lists read by software from the paper's tables and supplementary files (Rummagene). Names were converted to human gene symbols, whatever the organism studied; row order is not kept.

Column: Table2.DOCX-0-Gene_Name
Caption: Click here for additional data file
Genes (13): LMX1B, GAPDH, KRT15, KRT13, AQP5, FOXC1, LTF, SOX10, LYZ, PAX6, OTX1, BMP7, FGF10
